Paper: PMC10668735
Source: Rummagene, which extracts columns of genes from supplementary tables. Genes are given as human symbols even where the study used another organism, and not in the table's order.

Column: animals-13-03577.nxml--Samples
Caption: The RNA-seq and mapping results of intermittent cold training broilers are shown in **Table 2**  Statistical table of hypothalamic sequencing dataC1C2C3C4T1T2T3T4
Genes (5): SLC25A5 C2 C3 C4A CD4
